Gene lists read by software from the paper's tables and supplementary files (Rummagene). Names were converted to human gene symbols, whatever the organism studied; row order is not kept.

Genes (83): IL10 NR3C2 MMP2 EDN1 ADRB1 SCN5A AKT1 PPARA CALM1 ACHE MMP9 PTGS2 SELE EGFR BCL2 STAT3 XDH PTGS1 IFNG CAT CASP8 CASP3 CCND1 CHRM2 MAOA IL6 CYP1A2 NR1I2 MYC IL2 ICAM1 CCL2 VEGFA ADRA1A HIF1A F3 RAF1 NOS3 TNF MAPK1 MAP2K4 MMP1 ADRA1D COL1A1 CYP1A1 CRP PLAT MAPK14 ADRA2A CAV1 GJA1 IL1B CXCL8 CDKN1A F10 F7 FOS HSPB1 KCNH2 SOD1 PCNA NFKBIA MAOB DPP4 PPARG NFE2L2 TP53 MMP3 THBD SERPINE1 SPP1 ADRA1B CASP9 VCAM1 STAT1 COL3A1 CD40LG PON1 CYP3A4 NOS2 CASP1 ADRB2 TGFB1
Column: 8396484.f1.docx-0-Gene_name
Caption: See Table S1 in the Supplementary Material for information on potential targets and topological attributes  Click here for additional data file

Paper: PMC7586041
